Paper: PMC12052660
Gene lists read by software from the paper's tables and supplementary files (Rummagene). Names were converted to human gene symbols, whatever the organism studied; row order is not kept.

Column: 18_2025_5723_MOESM2_ESM.docx-0-Name
Genes (11): ATF3 CDKN1A CXCL3 IER3 IL18 IL6 JUN LIF TNF TSLP VEGFA
